Gene lists read by software from the paper's tables and supplementary files (Rummagene). Names were converted to human gene symbols, whatever the organism studied; row order is not kept.

Genes (1868): CHRNB1, PLAAT4, SRRM1, OST4, DHRS7, SLC52A2, RALGDS, LNPK, RPS19, LNPEP, PGD, SMPD2, HLA-DPB1, IPO11, ERV3-1, CCDC88A, MED16, DCTN3, MZT2A, AHI1, SETX, NDUFA10, ME2, RREB1, CUTA, MRPS2, XRCC1, OSGEP, PAQR8, CASP8, PIP4K2A, SDHA, FOSL2, C11orf24, KDM1A, CWC25, UNC50, CASD1, DENND10, SUB1, KDELR2, BANF1, JKAMP, STK38, GNB2, ARHGAP18, TM2D1, DUSP10, KYAT3, MPRIP, ASF1A, LPIN1, NBPF1, TOR1A, POGLUT1, REEP3, MAN1A2, HLA-F, CDC42EP3, HIGD2A, SMU1, TRIM13, TMEM65, WWP2, TOR3A, STYXL1, NDUFAF8, ACAP1, AKAP13, RGCC, NUMA1, UBALD1, REEP4, LACC1, POLD3, ACBD6, HOXB2, RHNO1, GRB2, SLC25A26, RFWD3, PPTC7, HDGFL3, CBL, ZKSCAN1, CSNK1G1, METRN, RNASEH2C, AKAP9, RPS18, SNX16, HACD4, ARL16, ITGB1BP1, MCTP2, GTF2H2, CHCHD10, PRPF6, SNX6, UBE2R2, AMBRA1, TPM1, MRPL17, SLC2A3, IQSEC1, LMTK2, TMEM50B, BKGD, H2AJ, ENPP4, PPP1CB, EXOSC9, YIPF5, CDC37L1, TLE4, MAPRE1, DHX57, CCDC47, TSPYL1, CC2D1B, CHSY1, SELL, MPHOSPH6, COPG1, TNFSF12, HINFP, ZDHHC5, SMCHD1, GLS, PDHB, MBP, DAGLB, DIS3L, PTGR3, DCTN5, MRS2, ARL6IP4, SNRNP40, TM7SF3, KBTBD2, MGAT4A, HPS3, TTC3, BRWD1, FADD, SAMM50, VCP, DCXR, SMIM19, PLEKHA1, CLN5, STRAP, H3-3B, CNPPD1, RASSF2, ARL8B, PRKCB, RACK1, SRRM2, TCIRG1, AFF1, ACTR2, ADGRE5, RPL10A, IREB2, ST3GAL5, TMEM80, LACTB, MPG, KLHL18, FBXO25, MON1B, TRAPPC10, PDE4A, HMGB1, NUDT2, LYN, NAA38, CASP7, PTPA, ULK1, LPXN, ALKBH7, MCFD2, CFDP1, ERVK3-1, EIF3F, ZNF276, PSMD1, PTRH1, RGS1, SAMSN1, LYRM2, NCOR1, CTNNA1, TMEM230, MFN1, STK17A, CHML, TUBGCP2, IRAG2, OAZ1, TMEM50A, DUT, ALDH9A1, REEP5, ERAP2, SKAP2, EXOSC7, STARD4, SERPINB6, YWHAG, SMIM10L1, SLC35E4, NEK1, FRYL, IMPA1, TRAPPC2L, CCNL1, CLN3, TMPO, NDUFA12, ZRANB1, TMC6, PPP3CA, TYW2, BID, ABLIM1, SGTA, CTR9, LAP3, FAM120B, FCER1G, TBCD, SLU7, ARL4A, TYMP, AP3B1, STAT4, CHURC1, PITRM1, HSDL2, RPL36AL, MAPKAPK2, NDUFS6, SSH1, AURKAIP1, COMMD10, IGHMBP2, ATP6V0D1, MRPS6, CES2, DUSP5, RPLP2, KANSL1L, HS3ST3B1, MICOS10, DAD1, LY6E, TPMT, PSMB9, ACYP2, ZCCHC10, SRSF6, UFSP2, CUX1, TMBIM4, RPTOR, KIAA1586, ENO1, ZNF611, REST, NAXD, SPRING1, WIPI2, PDCD6, LRRC8B, ARF4, EEF1A1, AIF1, CCT5, RBMS1, HLA-C, MAPDA, CAPRIN2, PSMB1, CHD2, SPOCK2, SLFN11, METTL22, GPAT4, RAD51C, PPIL3, LIG1, LETMD1, PARP15, TARS2, ENGASE, GPBP1, TMEM209, LYAR, TSPO, TFPT, MIF4GD, MED8, KIAA1328, MRPL10, B4GALT4, OCIAD1, PPP3CC, IFI44L, LSM4, CDC42, NQO2, ATP11B, PYROXD1, ZNF770, ZNF586, CHLSN, ATP5MC3, RPS13, LEPROTL1, C9orf78, GORAB, PSAP, ZNF518A, DYNLL2, DGCR6L, CBR1, METAP1, ITGAE, MOSPD3, RBM6, EHMT1, MGST3, INSIG2, ROCK1, ZFP90, TMEM223, EIF3H, CARD16, NT5C3A, KNOP1, CCDC137, NCOA7, ZNF493, SIDT2, SPATA13, NDUFA9, GTF2A2, OS9, BTN3A2, FAS, UBL3, LSM5, SMARCB1, ZNF639, TRIOBP, CD164, RETREG3, VPS28, PPIA, SAT2, EMB, MRPL14, DDX20, PTPN4, RASA2, BRD7, GOLGA4, ZSWIM7, SNRNP25, PLEC, CXCL8, TRIM37, SCOC, IGFLR1, RAD23B, SIGIRR, UBE2Z, DUS3L, PSMD5, THAP5, ACO2, GALC, UTP6, CCDC88C, DDX59, MTHFR, NMI, AP4M1, IL1RAP, CWC22, NAPRT, LGALS8, RALA, ADRM1, PPP1R3B, ENTR1, ELP5, RPS8, SNRPC, ORAI1, ARL14EP, DPP7, FAAP20, CHMP4A, NIBAN1, EIF3G, NXF1, CCDC117, KRT10, TAF1B, ZNF524, THUMPD1, GFM1, WAPL, ABHD11, CYTH3, SEPHS2, LSM6, TMEM64, TEX30, SH2D3C, UBE2I, UROS, RAB2A, DNASE1, SULF2, LRPAP1, LIPT1, KPNB1, NF1, DDX17, UQCC5, WDR18, DEAF1, HMBOX1, CENPC, RAC1, NUDT18, UBTD2, ZNF638, SDHAF3, ZNF212, SAMD4B, B2M, ATXN7L1, RRM1, GPX4, PGAP6, LAIR1, COPB1, TFEB, KDM5A, TUFM, CDC34, TFIP11, BAK1, DDX1, KLC1, ICAM3, PHACTR4, SFT2D2, BLTP3A, SH3YL1, SPAG1, ILK, BCL2L13, SRP72, KIF1B, HAGH, SNX13, TAF13, HPS5, ZCRB1, ZNF302, ESYT2, ATP1B3, SRD5A3, FGL2, GART, YME1L1, ISCU, BOLA3, YBEY, CERK, HVCN1, PSMB8, PITPNA, STAM, RECQL, STX2, ZBTB1, C19orf53, CDYL, STARD3NL, XYLT1, MAP3K2, PDE3B, SNX11, ZNF91, RPS27A, ARSA, GATC, PBRM1, PRELID1, ULK3, TMEM268, RCSD1, DEGS1, MANF, ATP5MK, PRKD3, HMG20A, ZNF33B, ZNF559, BTN3A3, PHF5A, PLAAT3, RTCA, RNASET2, LCP1, LDLRAP1, CMTM7, NINJ1, NFX1, FBXO34, ZNF800, AKIP1, DCAF13, RPL27A, ADSS2, CSTB, JAK1, WIPI1, SFT2D1, ACAA1, ANGEL2, IAH1, PGGT1B, CLEC2D, STK38L, LYSMD2, CFAP410, PPIF, CHMP2B, IFNAR2, NUDT14, FKRP, PGM2L1, VCL, CBLB, PICK1, PAPOLA, GFPT1, NDUFS8, METTL2B, LPAR6, SETDB2, BST2, SIPA1, VAV1, RPS5, TIPARP, AHNAK, H2AZ2, CARD19, STK11, RCOR1, HIVEP3, GFUS, ACSL5, YEATS4, CEP83, HDGFL2, PCBP2, CEBPZ, UCHL3, GLIPR1, NUAK2, TTC39B, NSMCE1, SMIM8, LSS, KRIT1, RAB3IP, N4BP2, SPPL2A, TMEM214, TMEM87B, UROD, SNRPF, AP3D1, LIPA, ACADVL, ACOT13, TKT, IFI27L2, TOMM7, SNX2, TIGAR, ULK4, ANXA2R, ADI1, PRH1, PPP3R1, MGMT, CAMSAP1, ADPRM, PPT1, CHCHD2, NADSYN1, BIN2, PIM3, DPEP2, SIRT1, PTOV1, RAPGEF1, CCT8, RPIA, ATG101, ADH5, LAPTM5, SERF2, COMMD7, CRLF3, DYNC2I1, CAT, MRPS9, ZNF552, VPS29, TMEM71, MX1, IFIT5, NDUFV3, SFMBT2, SLC71A2, NMRK1, MIX23, TUBA1A, HNRNPL, NME4, FOXN2, GARRE1, UBXN6, GLRX5, CISD1, HNRNPDL, PARP1, PARVB, PDE4B, ARL3, GEMIN7, CYB5R3, ZNF506, MRPL22, MPDU1, GSDMD, TRIR, ELMO1, RBM43, TMEM154, TBCA, BTN2A1, RPS14, NAGK, ZDHHC20, RPL12, ACADM, SLC17A5, MIEN1, RPL13, DMAP1, RPA3, XAB2, RPA2, GGCX, FBXO38, PSMD13, MFF, AFG2B, ZNF264, ZBTB38, TMEM245, PTMA, NLRC5, KDM4B, ZBTB35, RPS24, ECD, RPS23, QDPR, CTNNAL1, TMEM140, EEF1D, NTAN1, MRPS12, ARPC1B, SRSF7, CD2, RAB1A, SLC60A2, MBNL1, CDK13, CNN2, RNF5, RABGAP1L, SMG9, TAPBPL, SRP54, SP140L, NDUFA3, FTSJ3, ZSWIM6, CTU2, RNF24, GPATCH2L, TTC19, TMEM243, SCAMP1, SGF29, TOMM34, MAP2K4, TPRKB, PRCP, CCDC25, FOXP1, INAFM1, MRPL4, RIOK3, PDCD6IP, PKNOX1, TIFA, ADPGK, EHBP1L1, SUPT20H, PDPR, SPSB2, PIKFYVE, CZIB, DHRS4, COX6C, JUND, TMEM120A, HEATR1, CREG1, PHPT1, ESD, TEX264, ASPH, ZMPSTE24, HSP90AA1, SLFN5, SRSF3, CIB1, EHD4, SPRYD4, GHITM, TMEM9B, INTS5, FDX1, ATP5ME, SURF1, RRP12, FAM131A, HAUS8, SERINC5, HMGN1, UBE2D3, CFL1, UBALD2, ROCK2, STK4, URI1, MAML1, SNAP29, RPL23, MBD4, IFI44, NDUFA2, HUS1, C1D, ID2, SNX9, PAK2, TECPR1, CGAS, TMEM216, GTF3A, KIAA0930, FAM177A1, HEXD, ANXA1, LRRFIP2, DPY19L1, VPS8, SELENOO, CD52, GLIPR2, MMUT, ZNF141, DENND4B, TPGS2, LMNB1, BCL2A1, PXK, SLBP, UQCC6, HEATR6, FGFR1, ATP5MJ, NOP58, PNMA1, SPPL3, SFI1, HBA1, WDR6, CD55, CNTRL, MDM4, MTMR10, KIN, SLC35A1, KIAA0040, SLC7A1, NPC2, WASHC1, SUCLG2, PYCR2, LONP2, KLHL5, GSTO1, CHD7, FIS1, LRWD1, RABEP1, BRI3, MTIF3, ZNF600, THEM4, MZT2B, SAFB, NBPF12, MOB3C, ZNF429, ANXA6, TMEM63B, BTF3, MXI1, DENND3, VAMP4, H2AC25, BIN3, DIMT1, PUS3, MICA, GSTK1, IKBKE, ZNF593, SON, BNIP2, TPT1, H1-10, UCP2, STX8, WASHC2A, LPP, NUB1, PALS1, CRTC2, ATP5PD, CTDSP1, ELP1, TBC1D1, TUT4, TBC1D23, KDSR, CD300E, PSME4, ITGB3BP, STX17, ZNF34, CARHSP1, ZDHHC4, G3BP2, FASTKD3, COG5, STK39, HSPA4, TRAPPC2B, SAYSD1, GBF1, PLEKHG2, ARPC5, ANKRD27, TUBB2A, GCLM, SIRAL2, FCHO2, RBL2, B4GALT7, NFKBIA, HEATR3, RPL29, TIMM44, DHFR, AGA, DDX60L, AP3M1, DNAJA1, TTC9C, STIM2, RPS2, RUNX1, PSME1, FN3KRP, ATP23, NIPBL, DAZAP1, RAB12, ZYG11B, WASHC3, DCPH1, RABAC1, LYST, RHOA, KLHDC10, DNTTIP1, SSR2, ZNF333, MYL12B, UBE2W, NME2, EVI2A, PMVK, ATP6V1D, TMEM147, IFITM2, ZNHIT1, C4orf33, CPNE1, HLA-DPA1, ZNF561, RPS17, HSD17B11, ATP5IF1, ARHGAP26, MANEA, SCFD1, PGP, ADAM8, STMP1, ZNF124, BACH1, CDC16, CEP164, GNLY, ERCC4, RPS6KA1, KDM2B, PRMT2, IL21R, C16orf54, ELP2, PPDPF, UFL1, OCEL1, TIMM22, SNX19, TRIM22, RPS3, CHMP4B, LLPH, CHMP1A, ZDHHC6, LYPLAL1, SEC63, ZFAND2A, HSPBAP1, GLRX, TCTN3, CYFIP2, SPRYD3, AP5B1, ALS2, CAPN2, TRNT1, DIP2A, NEDD8, MTERF4, TMEM258, TRIM14, ARL13B, FLYWCH2, GDI2, RPS9, WBP1L, LMAN1, DDI2, LY75, HLA-DRB5, LYZ, EIF3M, THUMPD3, GABARAPL2, CAMLG, TMEM273, PITPNB, RAB5A, ICAM2, CPEB2, ACBD3, BRK1, RAP1B, CCZ1B, SLC25A32, SUCO, IFRD1, TMEM41B, RPL18A, DUSP18, TAP2, FUCA1, SLC7A6, SOCS1, DDT, VRK3, BBS7, CD84, IL4R, TMEM109, LGALS3, CCSAP, ZNF701, PET117, ZBTB7A, SNX20, XPOT, SPCS1, PPA2, ZNF708, CMTM6, VMA22, GPN3, DTX2, TMEM14C, SLC44A2, PPP1R7, NARS1, PRCC, ESF1, PPIL1, XRRA1, MRPS7, ACTB, RNF19A, RPL22L1, POLE4, NT5DC1, PPP1R14B, BHLHE40, CHPT1, EEA1, ACSL1, ATP5MC1, RBCK1, TSLIG3B, SPN, ABT1, LDHA, IFT88, TLR1, PABPC4, TAPBP, COA6, FNBP4, BORCS8, SLC35A4, NOP10, CWF19L1, AMZ2, WDR74, KNSTRN, RSRC1, AKAP10, HELB, TEP1, EPSTI1, UNC119, PSMD2, C14orf119, SLFN12, BACC1, DTNBP1, ZBTB49, PEAK1, SCAMP4, TIMM17A, APRT, GLT8D1, PWWP2A, CD151, SUMO2, CEP85L, ANKZF1, ASL, COPE, EIF2B2, TENT4B, NFXL1, PRDX3, CARS2, COX6B1, VCF1, TMOD3, MED19, FARSA, PARK7, GNPDA2, NME1, RPS16, JMJD8, TRAF3, BCAS2, MUL1, PTTG1IP, GRWD1, C1orf174, CD247, JAZF1, FAM117B, PDXK, TNRC6A, ATP9B, ATP6V1G1, TCAF1, RNF149, SEMA4D, CCDC107, TSTD1, IER3, NDUFB1, PCID2, RFX2, PIK3IP1, PPM1M, TRAPPC4, NOP16, FKBP11, CD3E, FAM241A, RNF139, USO1, RELB, METTL26, GIMAP4, BORCS7, GSTP1, OSTF1, SDHC, HMGCL, ATP6V1F, PNP, SUN1, PPP4R3B, POLR1D, TMEM126A, HLA-E, RSL24D1, IER2, MRPL23, CASP1, HCFC1R1, CGGBP1, NELFCD, PRPF19, ADAT1, ZDHHC21, GLMP, SLC35D1, ADA, NUP160, CLOCK, HM13, CDC14A, MRPL32, TSEN15, KIF1C, FYB1, ABRACL, GOLGB1, DCUN1D5, METTL8, PNKD, NDUFC2, SPG7, DARS1, ATF5, UBE2F, TAF7, IBTK, RPUSD3, PLCB2, OXLD1, HECTD1, ITGA4, NDUFB2, TUG1, SNRPD2, CYBA, SMAD2, SRPRB, SRA1, RESF1, HDAC4, BIN1, U2AF1L4, MGRN1, GNA12, ADK, SP2, GORASP2, THAP11, HEG1, STK17B, TOP1, IFITM3, ZNF266, RNF168, LAMTOR5, RHBDF2, NDUFS4, MBTD1, GTF3C3, RBBP8, DNAJC8, PCNP, LARS1, TCP11L1, TIMM10, RCBTB1, DNAJC3, VDAC2, PLEK, TNIP1, SLC25A24, ZNF354A, NXPE3, MAN2C1, TMEM128, MAPKAP1, NPHP3, HBS1L, COPA, ITCH, HLA-A, RRP7A, SLC25A13, ACOX3, C12orf76, LDLRAD4, ZFP36, TMBIM6, DDX6, ARAP2, GPSM2, EXOSC3, MBIP, DDX27, GRPEL1, GPR183, ATG4B, NUP43, INTS8, LYRM4, HLA-DRB1, TRMT112, MRPL18, BUD31, ARLN, KDM1B, ARL4C, NFKBIB, SMARCC1, SLC39A1, CNOT3, DGCR8, DRAM2, PWP1, CCDC50, DDX39A, PCGF3, CD83, GTF2F1, DBF4, MAP7D1, ANP32B, SLC25A33, NUP107, LAMTOR4, TTC32, ANKRD26, CEP63, MICB, SCAMP2, ABHD5, RPS10, CCDC167, C2orf69, SH3BP5, ERICH1, ADAM10, BCR, AP4E1, RPL9, SERAC1, PTPRA, USP47, MAPRE2, OSBPL11, CKS2, GADD45A, MFSD6, ACBD5, TMEM59, SSR3, WDR70, EIF2AK3, ZNF707, PLGRKT, TACC3, CMTR2, MRPL34, POLR2L, ING5, NUCB2, HDDC2, WDR11, EIF2A, C15orf40, BSG, ZNF721, NDUFB10, PCM1, RETREG2, GET1, POLR2I, ENDOG, IPO7, NAAA, HPF1, RPS3A, MRFAP1, SESN2, CYB5A, FUOM, RTN4, NHERF1, TSEN54, MYO9B, SNRNP27, EBPL, CAPG, USF1, ARHGAP21, SHKBP1, USP53, PIGN, B3GALNT2, DDX18, UAP1, ANTXR2, SLC38A1, TFDP1, PANK2, CFLAR, SCAPER, MLKL, COMMD6, CTSL, METTL4, ERN1, RPL26, PIGP, UPF3A, BICD2, CRYBG1, IRF2, MACF1, SET, KCNAB2, MARK3, TLE5, IMP3, UQCR11, WDR41, CNOT9, PJA2, SCAND1, PRPF40A, LRPPRC, CYCS, IQGAP1, SLC43A2, ELOC, GMIP, CYRIB, NCOA6, CMPK1, CACYBP, PPP2CA, ZNF641, CD47, COQ6, MORC3, SLC4A7, DHX32, AGPAT3, ORMDL1, ZNF207, CARD8, MFN2, CTSO, LCP2, VPS4A, ELOVL5, GALNT6, UNC13D, EIF5A, RPL8, GPR137B, CORO1B, ATOSB, MYC, ATP5PO, RAB11B, CLK4, ANAPC13, ZNF805, BCL7B, CD59, CHRAC1, MKNK1, LARP7, DDX42, ZNG1A, GYPC, POMC, HNRNPR, TXNL4A, CLCN3, XPNPEP3, SIK3, CLN8, NDUFS5, POLI, PMM2, POLR2E, CHMP3, SVBP, ATF4, GZF1, DAP, CTC1, INPP5D, AKAP11, VAMP2, PCSK7, PIM1, TMEM120B, ATP6V1E1, ARID5B, SCAF8, RPS21, HDLBP, MAD2L2, DNAJC15, EIF3C, MYO1G, HERPUD2, QSER1, ZNF791, CTSB, RSRP1, TCEANC2, IMMT, MGAT1, GRAMD1A, SOS1, VPS16, ATP6V1A, MSRA, PPWD1, ASAH1, ARHGEF3, MAP1LC3B, ARRDC1, SYS1, FEZ2, SCCPDH, MYO1F, PLPBP, COXFA4L3, DR1, RHOT2, TNRC6B, GBP3, TBC1D9B, RNMT, MRPL36, ATF7IP2, LACTB2, METTL18, NSUN4, SLX9, TIAM2, CCSER2, EPB41, KRR1, SH3BP1, SERPINB1, REX1BD, SMC2, BLOC1S5, TATDN3, STARD7, MED11, EIF4E2, ASAP1, CHID1, RPS20, NTPCR, NOP53, NDUFA13, SNRNP48, ITGB2, MCEE, SEC24D, ADCY7, GNL2, H6PD, H1-2, MRPL21, ISCA2, RPS6KB2, CARS1, TMEM116, FHOD1, PCNX1, CTSC, ZNG1B, THEMIS2, RNF166, SLC25A19, CYP4V2, WARS1, IRF7, GRHPR, PCNX4, SLC2A4RG, APPL2, CAB39, MFSD12, CDK10, SLTM, ZNF331, CFAP68, MTERF1, FARP2, CRELD2, WDR55, NAA50, USP7, SDCCAG8, MAFF, KANSL1, MRPL40, ZFYVE16, ARL6IP1, GIT2, BRD3, MCL1, PSMA4, RFX3, TAX1BP1, MIS12, GBP5, HNRNPUL1, CNOT6, C3orf38, SCARB2, LFNG, SLAIN2, SMIM26, LSP1, MRPL51, EEF1AKMT2, PPP4R1, HLA-DQA1, BTN3A1, SETD3, IRF1, RNPEP, DNAJC16, CCDC66, ZNF432, ANKLE2, ANKRD11, BBIP1, CEP57, SERP1, F11R, NFKB1, MTNAP1, C1orf122, MYLIP, PHACTR2, ECH1, CD2BP2, MAN2A1, ANXA11, DOCK8, CST3, RFTN1, TRIM5, CTNNBL1, BBS2, PCIF1, CKAP2, RAMAC, RIN3, SOCS3, RNF11, MKRN1, TPGS1, AFDN, SLC15A4, MSANTD2, RPSA, C1orf50, AP2S1, ASB1, C6orf62, ALMS1, SETD9, USP8, PCMTD1, BAZ2B, POLR2F, PEX39, ITM2B, HERC5, SAMD9L, AREG, VNN2, ERAP1, NADK, SUMF2, EEIG2, TRIM27, MDM2, TSG101, EFTUD2, NOMO1, WWP1, TAF1D, OPTN, RHOF, TSPAN3, NXT1, TTC39C, TLK1, NSL1, POR, IFNAR1, PCYT1A, TRAF1, FDFT1, COX5A, TXNDC9, WDR45B, TRAM1, ABCA7, ZNF100, AGPAT2, APIP, METTL17, MAP1S, PPM1F, APOBEC3G, COQ4, TES, MAF1, PPA1, NME7, ARID3B, YTHDC1, SLC9D1, CD82, LITAF, CCDC91, CHD1L, POLR2G, ETS1, SDHAF1, POLR2J, NUP153, CCDC12, FCGRT, RIC8A, ANXA5, SOAT1, WDR91, DBI, TMED9, PDS5B, OMA1, MRPL39, PYGB, PPP2R3C, GTF2H5, UQCRH, HCLS1, PIK3R1, MTG2, SLC20A1, STXBP2, HTATIP2, NDUFS1, M6PR, GCC2, VAMP5, EXOSC6, NDUFA11, FASTKD1, PILRB, MCM6, CBX5, MORF4L1, ARMC10, MXD1, RPS6, LTBP3, SLC1A5, PIGB, OXNAD1, AKR1A1, PDCD5, EIF6, IFI16, MIB2, PBX3, PIAS2, NMRAL1, PHKG1, UBXN2A, FUS, CCM2, LAMP1, MGME1, GYG1, LPIN2, ZNF83, IQCB1, TRIM4, ASNSD1, EIF3E, ITPKB, UMAD1, WDSUB1, LEPROT, PPHLN1, ITGAV, SAR1A, WASF2, PSME3IP1, ACAT1, TRA2B, TNRC6C, SMAD5, PARP14, EGLN1, CENPX, SMDT1, PSEN1, AP1AR, PDK1, SPATA33, SVIP, SLC5A3, CDK5RAP1, N4BP1, FKBP1A, ZNF107, WRAP73, CPSF1, ITGB1, KHNYN, NCKAP1L, RPS26, CNOT6L, SELENOM, LARP1, SKIC3, MAP3K12, ZBTB24, SYNJ2, FXYD5, TP53INP1, TPK1, MRPL42, CCDC77, SACM1L, C6orf120, TBC1D7, SENP6, TMEM18, FEM1C, CD48, COX5B, FBXO33, COPS3, NAP1L1, COG6, GNA13, MT2A, SRGN, COX16, CAST, HNRNPA3, IL12RB1, NSA2, PSMD8, ENDOD1, CEBPZOS, TXN, TOLLIP, TMEM9, MIDEAS, GSE1, B4GALT1, PRPF38A, NUP62, COMMD5, HPS1, SENP7, ILF2, SPAG7, RPL28, COA8, PAFAH1B2, HLA-B, CALHM2, COX7A2L, HEBP2, MAPK1IP1L, TMSB10, HLA-DQB1, CPSF2, POLR1H, FRAT2, PARP8, CD53, RFC1, SMARCE1, MANBA, ARPC3
Column: 41467_2026_72393_MOESM8_ESM.xlsx-apoptosis-Unnamed_1; 41467_2026_72393_MOESM8_ESM.xlsx-inflammatory_response-gene; 41467_2026_72393_MOESM8_ESM.xlsx-interferon_alpha_response-gene; 41467_2026_72393_MOESM8_ESM.xlsx-interferon_gamma_response-gene; 41467_2026_72393_MOESM8_ESM.xlsx-oxidative_phosphorylation-gene; and 1 more

Paper: PMC13328456
